Source: Rummagene, which extracts columns of genes from supplementary tables. Genes are given as human symbols even where the study used another organism, and not in the table's order.

Genes (348): GRM7, PILRA, RADIL, GREB1, SRRM3, ENTREP3, NBAS, TRIM28, PPME1, MUS81, TMEM44, OPA1, KRIT1, SLC39A9, ATP6V1C2, BABAM2, ZDHHC19, DRC9, FRAT1, PARK7, MCF2L2, NEURL1B, SRC, ARID3A, PLOD3, FAAP100, SPRED2, ASPSCR1, FNDC3B, MED24, CHLSN, ASPHD1, RAC1, CD28, SMPD3, TRAK2, ZAN, STIP1, TOP2A, RRM2, KCNIP3, HOXD11, PCYT1A, CDK14, ZDHHC22, SKIL, PIGZ, EIPR1, ATP11B, MCM3, DHX34, AAK1, RPS8, FAM131A, HPCAL1, PCGF1, LMTK2, PSCA, MMP11, FAM117B, TET3, ASPH, PDE4D, FGD3, BMI1, OTOF, EFR3B, ZNF496, COL26A1, PRR16, CAPN1, SHOX2, GHRHR, ZNRF1, ABCC5, ATP5MC3, SIPA1L3, FGF12, SCAMP1, PPWD1, NRROS, CIB1, MYO18A, PIK3CA, ZSCAN25, EEF1G, KCNMB3, WDR37, FNDC4, CLCN2, GNAI1, KLHL6, KLHL21, GTF2IRD1, MECOM, ATP6V1H, SPATA16, SUN1, RAB11FIP4, EIF2A, CSAD, OSBPL11, CPN2, DTNB, MYL10, PDE2A, CTIF, PRKAR1B, MROH6, PRDX2, ELF5, MRPS21, SLC51A, MAFK, PAQR6, HAPLN3, FURIN, CDK6, WDR53, LRRC15, ARPC1B, KLHL29, SLC4A1AP, ATP13A4, GCKR, PEAR1, COQ10A, ACTG2, PDAP1, TMEM106C, BCL6, ITGA4, PPP1R35, FBXL18, TNK2, ASPRV1, INO80E, EHHADH, ALG3, MOSPD3, PARD3B, POLDIP2, RASGRF1, AOPEP, TMEM248, ANKRD27, IKZF3, PPP1CB, FAIM2, CUX1, FMNL2, PARL, CYS1, MROH1, NEUROD2, CACNA2D1, ACKR5, TMEM60, PFKP, IRX4, WDR12, RGMA, SRPK2, VGF, ECE2, XXYLT1, SLC9A3, TIMP2, DHX57, ORMDL3, SAMD7, UBE2M, LCT, CD8B, ZCWPW2, MCCC1, ZFPM2, SLC6A18, HK1, ARID5A, SIX3, EPHB3, DGKG, SLC66A3, ADCY1, PGAP3, RARA, CSRP1, COX6B2, EIF2B5, MOGS, ELAVL3, NDUFB5, TRPM1, TRA2B, LPP, CSMD1, SMYD3, MACF1, ANO1, IGF2BP2, MAD1L1, LRRC4B, CDH23, ALDH1L1, GOLM2, SLC2A13, DYNLT2B, ROBO2, RAB27A, MOGAT3, WNT10B, KIFC2, TUBD1, DNAJC17, MUC20, LYSMD4, APOD, COL1A2, LRCH3, WNK1, YEATS2, ARHGAP23, TBL1XR1, ADORA2A, TMEM119, MR1, FGF19, PLD1, IGFBP3, ACAP2, PDZD2, MYL6B, INTS1, ZNF394, METTL18, NAALADL2, MCM7, SHANK2, FHIT, RRP12, TNPO1, DAPK2, GPC2, ELAVL2, RAP1GAP2, PTPN18, CACNB1, PHACTR4, SCHIP1, KCNMB2, MAP6D1, ADCY10, NIBAN3, TESC, NMNAT1, RORA, SENP2, RNF168, ERBB2, CHCHD6, PRMT8, LMLN, RUBCN, SH2B2, NADSYN1, UBXN7, SCNN1D, LY6K, DAGLB, PRDM16, ZNF503, DLX2, GNA12, FXR1, LEMD1, ST6GALNAC4, MELTF, PUS7, GPR149, PPP1R1B, LAMB1, BMPR2, ANKIB1, ITGA5, CSPG4, LAMA4, IL6R, CTTN, MUC4, DPYSL5, MEIS1, KLHL24, CIB4, CPSF1, NMNAT2, PIP4K2B, PSMD2, LINGO2, WNT9A, PRDM12, RNF187, MED12L, USP22, COLEC11, PTPRF, NUDT1, GPR179, BDH1, CASP8, PPFIA1, CHSY1, FES, HDAC7, RASA1, PIM1, CPT1C, NUDCD3, TTYH2, SGK1, TRIM6-TRIM34, KCMF1, DDX56, PTBP1, AVIL, WWTR1, MAP3K13, FGF3, TRIM67, C3orf70, CCM2, CDKN2A, NOTCH2, SPACA3, SLC27A5, TCAP, EDARADD, IFT22, ENTR1, PTCD3, UTS2B, LIPH, CAMK2B, FBXO45, TRRAP, MTAP, TIPARP, CDK12
Column: pone.0080828.s001.xlsx-Sheet1-Unnamed_9
Caption: 363 significant SCNAs were detected between heavy drinkers and non-drinkers in the HPV-negative patients (**Table S1**)  Significant SCNAs detected between heavy drinkers and non-drinkers in the HPV-negative patients. (XLSX)  Click here for additional data file

Genes (6): CDKN2A, ERBB2, CSMD1, PIK3CA, CCND1, FHIT
Column: pone.0080828.nxml--Unnamed_0

Paper: PMC3835411
